Source: Rummagene, which extracts columns of genes from supplementary tables. Genes are given as human symbols even where the study used another organism, and not in the table's order.

Genes (9): BCO1 BCO2 CD36 GSTP1 LDLR RPE65 SCARB1 SCARB2 STARD3
Column: v1.xml-Table_1-Gene

Paper: PMC6354765
